Paper: PMC7566403
Source: Rummagene, which extracts columns of genes from supplementary tables. Genes are given as human symbols even where the study used another organism, and not in the table's order.

Column: evaa166.nxml--Gene_Symbol
Caption: on the branch model and three on the branch-site model (significant results are in **table 1**)  Candidate Genes that Evolved under Positive Selection or Relaxed Purifying Selection in the Ancestral Branch of the OwlsAlternative Hypothesisω 0ABCA4ARR3ATP8B1BEST1CACNA2D4CNGA1CNGB1CNGB3GABRR2GRK7GUCA1BGUCA1CGUCY2FOPN1MSWPCDH15PRPH2RGS9RP1RPE65RRHSAGSLC24A1LOXHD1MYO3AMYO6OTOFPGAP1ROR1SCRIBTBL1XTMC2TMPRSS3GPER1KRT5TCHPCPT1ACRY1OPN4-1SLC6A4STAR
Genes (38): ABCA4, ARR3, ATP8B1, BEST1, CACNA2D4, CNGA1, CNGB1, CNGB3, CPT1A, CRY1, GABRR2, GPER1, GRK7, GUCA1B, GUCA1C, GUCY2F, KRT5, LOXHD1, MYO3A, MYO6, OTOF, PCDH15, PGAP1, PRPH2, RGS9, ROR1, RP1, RPE65, RRH, SAG, SCRIB, SLC24A1, SLC6A4, STAR, TBL1X, TCHP, TMC2, TMPRSS3
